Source: Rummagene, which extracts columns of genes from supplementary tables. Genes are given as human symbols even where the study used another organism, and not in the table's order.

Genes (23): ACTB, ACTG1, ANXA5, ATP2B2, CDH23, EPS8, EPS8L2, ESPN, FSCN2, MYO15A, MYO1C, MYO1H, MYO3A, MYO3B, MYO6, MYO7A, PCDH15, PLS1, PTPRQ, RDX, USH1C, USH1G, WHRN
Column: 2727.nxml--Gene_symbol
Caption: of which are in genes that encode actin or actin-associated proteins (for examples, see **Table 1**)  Selected key proteins for hair bundlesACTBACTG1ANXA5ATP2B2CAPZCDH23DFNB31EPS8EPS8L2ESPNFSCN2MYO1CMYO1HMYO3AMYO3BMYO6MYO7AMYO15APCDH15PLS1PTPRQRDXUSH1CUSH1G

Paper: PMC4571333
